Source: Rummagene, which extracts columns of genes from supplementary tables. Genes are given as human symbols even where the study used another organism, and not in the table's order.

Genes (48): BIRC3 CCL2 CCL20 CCL3 CCL4 CEBPD CSF1 CSF2 CXCL1 CXCL2 CXCL3 CXCL5 CXCL6 CXCL8 EPHA4 FFAR2 FGB ICAM1 IL17RB IL1A IL23A IL6 IL7 IL7R IRAK2 LIF MMP1 MS4A6A NAMPT NCCRP1 OXGR1 PLA2G4C PLCE1 PRSS2 PTAFR PTGS2 RELB SLC30A2 SLC6A14 SLC7A11 SNPH SOCS1 SOD2 TAMALIN TNFAIP2 TNFAIP3 TNFSF15 ZC3H12A
Column: fimmu-10-02623.nxml--Symbol
Caption: as well as, IL-1β. These genes are mainly enzymes, kinases, and receptors (Figures 4C,D, **Table 2**)  Differentially expressed genes (DEGs) shared by all treatments at both 6 and 24 hCYTOKINES/CHEMOKINESIL6CCL20CXCL1CXCL5CSF2CXCL8IL7CXCL3CXCL2CXCL6IL1βLIFIL1ANAMPTIL23ACSF1TNFSF15CCL2CCL4CCL3ENZYMESZC3H12ASOD2PTGS2BIRC3TNFAIP3PLA2G4CPLCE1MMP1PRSS2RECEPTORSFFAR2PTAFROXGR1ICAM1IL17RBIL7RKINASESIRAK2EPHA4TRANSCRIPTIONAL REGULATORSNFκBIACEBPDNFκB2RELBTRANSPORTERSSLC6A14SLC30A2SLC7A11OTHERSFGBSNPHSOCS1TNFAIP2NCCRP1GRASPNEAT1MS4A6A

Genes (350): A4GALT ABCC4 ACP3 ACSL4 ADAMTS1 ADAMTS9 ADCYAP1 ADM ADM2 AKR1C1 AKR1C2 ALKAL2 ALPK1 AMBN AMPD3 ANO9 AQP9 ARAP1 ARHGAP26 ARHGEF10L ARRDC3 ASNS ATF3 ATP1B1 BAALC BATF2 BATF3 BBC3 BCL2A1 BCL6 BDKRB1 BDKRB2 BIRC3 BMP2 BMP5 BOC C11orf96 C1QTNF1 C2CD4A C2CD4B C6orf58 C8B CA5B CA8 CASP4 CASP5 CCL2 CCL20 CCL22 CCL28 CCL3 CCL4 CCL5 CCL7 CCL8 CD274 CD40 CD48 CD83 CDC42EP5 CDC42SE2 CDKN1A CEBPB CEBPD CEMIP CFLAR CHAC1 CHI3L2 CLEC4E CLIC5 CNTNAP1 COL7A1 CP CPXM1 CSF1 CSF2 CSF3 CTSS CXCL1 CXCL2 CXCL3 CXCL5 CXCL6 CXCL8 CYB561D2 CYP1A1 CYP1B1 CYP2C9 DAPP1 DCLK3 DDIT4 DEFB4A DEFB4B DENND2B DMBT1 DNAJC12 DNTT DPYSL3 DRAM1 EBI3 EDNRB EHD1 ELF3 ENKUR ENPP1 EPAS1 EPS8L3 ERO1A EXOC3L4 F11 FBXO32 FCAMR FEZ1 FFAR2 FGA FGB FGF2 FLRT3 FRK FSD1L FSTL1 G0S2 GADD45G GBP1 GBP2 GCNT3 GFPT2 GJB2 GK GLRX GNA15 GRAP2 HAMP HAS1 HAS2 HAVCR1 HDGF HIF1A HILPDA HPX HRH1 HS3ST1 HSD11B1 ICAM1 ICAM4 ICOSLG IDO1 IER3 IER5 IGFBP3 IKBKE IL11 IL17C IL17RB IL18BP IL18R1 IL1A IL1B IL1RN IL23A IL24 IL33 IL6 IL7 IL7R INHBA IRAK2 IRAK3 IRF1 IZUMO4 JAK1 JAK3 JUNB KCNA2 KCNN2 KCNN3 KCNQ3 KMO KRT6B KYNU LACC1 LAMB3 LAMC2 LAMP3 LBP LIF LIMD2 LIPG LMO2 LYN MAFF MAP3K8 MAP6D1 MAPK4 MCHR1 MEDAG MFSD2A MID1 MMP1 MMP10 MMP12 MMP16 MMP9 MT1E MT1X MT2A MTHFD2 MYO1B NAMPT NCCRP1 NCOA7 NEDD4 NEURL3 NFAM1 NFKB1 NFKB2 NFKBIA NFKBIZ NIM1K NIPAL4 NNMT NOS2 OPN3 ORM1 OSMR OVGP1 OXTR PAPPA PDPN PEA15 PGM2L1 PI15 PI3 PID1 PIGR PIK3AP1 PIM2 PIM3 PLA2G4C PLAAT4 PLAU PLEKHG3 PLOD2 PLSCR1 PMAIP1 POU2F2 PPP2R2B PPP2R5B PRG4 PRODH PRRG4 PTAFR PTGES PTGS2 RAC2 RARRES1 RBBP8 RBPMS RDH10 RELB RHBDF2 RHCG RND1 RNF144B RNF24 S100A9 SAA1 SAA2 SBNO2 SCN7A SCUBE2 SELE SEMA4B SERPINB3 SERPINB4 SERPINB7 SERPINB9 SFR1 SGK1 SLAMF7 SLC16A3 SLC19A3 SLC24A2 SLC26A4 SLC2A6 SLC30A2 SLC39A14 SLC40A1 SLC5A5 SLC5A8 SLC6A14 SLC7A11 SLC7A5 SLCO4A1 SLCO5A1 SNCAIP SNPH SOAT2 SOCS1 SOCS2 SOCS3 SOD2 SP6 SPRR2A SPX SQOR SQSTM1 STC1 STEAP1 STEAP4 STIM2 STMN4 STX11 TAAR1 TAMALIN TAT TDO2 TFPI2 TGM2 TIFA TLL2 TMEM154 TMEM163 TNC TNFAIP2 TNFAIP3 TNFAIP6 TNFRSF11B TNFRSF18 TNFRSF9 TNFSF15 TNFSF18 TNIP1 TPBGL TREM1 TRERF1 TRIM36 TSC22D1 TSLP TYMP UBD USP43 VNN1 VNN2 WARS1 WNT5A WTAP ZC2HC1C ZC3H12A ZG16B
Column: Table_6.xlsx-Intersection_of_all_Up_genes-Gene_names
Caption: IL-1β. These genes are mainly enzymes, kinases, and receptors (Figures 4C,D, Table 2, and **Supplementary Table 6**)  Click here for additional data file

Genes (181): ABAT ACADL ACTA2 ADAMTSL1 ADGRG2 ADGRG5 ADORA3 ADRA2A ADRA2C AK5 AKAP7 AKR7A3 ANKRD1 ANKRD23 ANPEP ANXA9 APCDD1 AQP1 AQP7 AQP8 ARRDC4 ASB16 ASB9 ASCL2 BAAT C6 CACNG4 CASR CCDC3 CCN2 CD163 CD180 CD300LB CD5 CD6 CDCA7L CDKL2 CFAP107 CFC1B CHODL CIROZ CLDN6 CNTN4 COL26A1 CPA4 CRH CSF1R CYS1 DACT2 DBP EDN3 EIF4E1B ELFN2 ENHO EPHA3 EPHA4 ERP27 F13A1 FABP4 FAM135B FAM171A2 FGF1 FGF19 FGL2 FHL5 FNDC10 FOXS1 G6PC2 GABRP GATM GGT6 GIMAP6 GJA3 GP2 GPR148 GPSM1 GSTA1 GSTA2 HAVCR2 HCN4 HEXIM2 HMGCS2 HTR3A IGSF21 IL17RE IQSEC3 IRAG1 ITGB4 ITGB7 KCNF1 KCNJ15 KCNK16 KHK KLHL13 KRT5 KY LDLRAD1 LEFTY1 LGI2 LGI3 LRRC10B LRRC2 LRRC20 LSP1 MAB21L4 MAFA MAFB MAP2K6 MAT1A MEP1B MMP11 MMP28 MS4A6A MSR1 NAGS NKX2-3 NPTX2 NR0B2 NSG2 NTHL1 NXPH3 OLFML2A OTOGL OXGR1 PCK1 PDE10A PDLIM2 PDZK1 PLCE1 PLPPR4 PLPPR5 PNLIPRP2 POU6F2 PPP1R14A PRSS2 PTF1A PTGDR2 PYROXD2 RAB3A RASGRF1 REEP6 RHBDL1 RNASE6 ROBO2 RXRG SARDH SCRT1 SERTM1 SFRP5 SGSM1 SHISAL2B SLC14A1 SLC22A3 SLC25A34 SLC37A2 SLC6A19 SLC6A4 SLC8A1 SLCO2A1 SMAD9 SPTSSB STK32B SYNDIG1L SYT16 TCEA3 TGFB3 THBS1 TMCC3 TMEM130 TMEM236 TMT1A TOGARAM2 TRIM46 TTYH1 UPB1 USP18 VIL1 WFS1 WNT16 ZFAT ZPLD1
Column: Table_6.xlsx-Intersection_of_all_Down_genes-Gene_names
Caption: IL-1β. These genes are mainly enzymes, kinases, and receptors (Figures 4C,D, Table 2, and **Supplementary Table 6**)  Click here for additional data file

Genes (51): BIRC3 CCL2 CCL20 CCL3 CCL4 CEBPD CSF1 CSF2 CXCL1 CXCL2 CXCL3 CXCL5 CXCL6 CXCL8 EPHA4 FFAR2 FGB ICAM1 IL17RB IL1A IL1B IL23A IL6 IL7 IL7R IRAK2 LIF MMP1 MS4A6A NAMPT NCCRP1 NFKB2 NFKBIA OXGR1 PLA2G4C PLCE1 PRSS2 PTAFR PTGS2 RELB SLC30A2 SLC6A14 SLC7A11 SNPH SOCS1 SOD2 TAMALIN TNFAIP2 TNFAIP3 TNFSF15 ZC3H12A
Column: Table_6.xlsx-DEGs_shared_by_all_treatments-Human_islets_differentially_expressed_genes_DEGs_shared_by_all_treatments_at_both_6_and_24h
Caption: IL-1β. These genes are mainly enzymes, kinases, and receptors (Figures 4C,D, Table 2, and **Supplementary Table 6**)  Click here for additional data file

Genes (154): ADAMTS5 ADM2 APOL2 APOL6 ARHGEF10L ASNS BCL3 BIRC3 C2CD4A C2CD4B CARS1 CBLN3 CCL11 CCL2 CCL20 CCL3 CCL4 CCL8 CCR7 CD248 CD274 CD83 CEACAM5 CEBPD CHAC1 CHODL CNTNAP1 CSF1 CSF1R CSF2 CSF2RB CXCL1 CXCL2 CXCL3 CXCL5 CXCL6 CXCL8 CYP1A1 CYP1B1 DRAM1 EPHA4 EREG ETV7 F2RL3 FFAR2 FGB FLT3LG GADD45B GBP1 GBP3 GCNT3 GFRA1 GPSM1 ICAM1 ICAM4 ICOSLG IDO1 IER3 IFIH1 IFIT3 IL15 IL17RB IL18R1 IL1A IL1B IL23A IL6 IL7 IL7R INHBA INHBE IRAK2 IRF1 JAK3 JUNB KCNA2 KYNU LACC1 LAMP3 LEFTY1 LIF LYN MAFF MFSD2A MIDEAS MMP1 MS4A6A MTHFD2 NAMPT NCCRP1 NEDD4 NFAM1 NFKB1 NFKB2 NFKBIA NGFR NNMT NPPC NXPH3 OAS3 OXGR1 OXTR PCK1 PCSK9 PLA2G4C PLAAT4 PLCE1 PLPPR5 POPDC2 PRODH PRSS2 PSAT1 PSTPIP2 PTAFR PTCH1 PTGS2 RELB RHBDF2 RND1 RNF213 SELE SERTM1 SLAMF7 SLC2A6 SLC30A2 SLC39A14 SLC5A5 SLC6A14 SLC7A11 SLC7A5 SLCO2B1 SMAD9 SNPH SOCS1 SOD2 STC2 STX11 SYNDIG1 SYNDIG1L SYTL5 TAMALIN TGFB3 TIFA TNFAIP2 TNFAIP3 TNFRSF9 TNFSF15 TRAF1 TSLP WARS1 WNT16 YARS1 ZC2HC1C ZC3H12A
Column: Table_3.xlsx-BD-6h-DEGs_induced_by_BD_at_6h
Caption: revealed alterations in gene expression levels at both 6 and 24 h (Figure 2, **Supplementary Table 3**)  Click here for additional data file

Genes (447): A4GALT ABTB2 ACP5 ACSL5 ADAMTS9 ADGRG2 ADM ADORA1 ADRA2A ADRA2C ALKAL2 ALPK1 AMPD3 ANO9 ANPEP APCDD1 APOBEC3G APOL1 APOL2 APOL3 APOL6 AQP1 AQP9 ARAP1 ARHGDIB ARHGEF10L ARRDC3 ARRDC4 ASNS B4GALT1 BAALC BAAT BARX2 BATF2 BATF3 BBC3 BCL2A1 BCL3 BCL6 BDH1 BIRC3 BRS3 BSPRY C11orf96 C1QTNF1 C2CD4A C2CD4B C2orf72 CA13 CA8 CARS1 CASP4 CBLN3 CCDC3 CCL11 CCL2 CCL20 CCL22 CCL3 CCL4 CCL5 CCL8 CCN2 CCR1 CCR7 CD163 CD180 CD248 CD274 CD300A CD300LB CD34 CD40 CD48 CD83 CDC42EP5 CDC42SE2 CDCA7L CDH10 CDKN1A CEBPD CFAP107 CFC1B CFLAR CHAC1 CHDH CHODL CLDN18 CLEC4E CLIC5 CNTNAP1 CPA4 CPXM1 CRH CSF1 CSF1R CSF2 CSF2RB CSF3 CX3CL1 CXCL1 CXCL2 CXCL3 CXCL5 CXCL6 CXCL8 CYP1A1 CYP1B1 CYP27B1 CYP2C9 DAPP1 DCLK3 DDIT4 DEFB4A DENND2B DMBT1 DNAJC12 DOK6 DRAM1 DTX3L EBI3 EHD1 ELF3 EMCN EPHA3 EPHA4 EPHB6 EPS8L3 ERAP2 EREG ERICH3 ERN1 ETV7 EXOC3L2 EXOC3L4 F13A1 FEZ1 FFAR2 FGA FGB FGF2 FGL2 FHL5 FLT1 FLT3LG FRK FRMD4A FSTL3 FUT6 G0S2 GABRA1 GABRP GADD45B GADD45G GALM GATM GBP1 GBP2 GBP3 GBP4 GCNT3 GFPT2 GFRA1 GIMAP6 GIMAP7 GJA3 GJB2 GK GPR119 GPR37L1 GRAP2 HAND2 HAS1 HAS2 HAVCR2 HBEGF HELZ2 HILPDA HMGCS2 HPX HS3ST1 HSD11B1 ICAM1 ICAM4 ICOSLG IDO1 IER3 IER5 IFIH1 IFIT3 IFNGR2 IKBKE IL15 IL17C IL17RB IL18BP IL18R1 IL1A IL1B IL1RN IL23A IL24 IL2RA IL33 IL6 IL7 IL7R INHBA IRAG1 IRAK2 IRF1 ISG20 ITGB7 JAK1 JAK3 JUNB KCNA2 KCNN2 KCNN3 KCNQ3 KRT6B KY KYNU LACC1 LAMB3 LAMC2 LAMP3 LBH LBP LDB2 LEFTY1 LGI2 LIF LOXL4 LPAR4 LRRC20 LSP1 LYN MAB21L4 MAFF MAP3K8 MAPK4 MCOLN2 MEDAG MEF2C MERTK MFSD2A MIDEAS MMP1 MMP10 MMP12 MMP25 MMP9 MMRN2 MS4A6A MSR1 MTHFD2 MX1 MYO1G NAGS NAMPT NCCRP1 NCOA7 NEDD4 NEURL3 NEXN NFAM1 NFKB1 NFKB2 NFKBIA NFKBIE NFKBIZ NIM1K NINJ1 NIPAL4 NKX2-3 NKX3-1 NNMT NOS2 NPPC NXPH3 OAS1 OAS3 OLFML2A OLFML2B OPTN OSM OXGR1 OXTR PAPPA PARP14 PCK1 PCSK9 PDPN PGM2L1 PI15 PI3 PIM2 PIM3 PLA2G4C PLAAT4 PLAU PLAUR PLCE1 PLEK PLEKHG3 PLPPR1 PLPPR4 PLPPR5 PLSCR1 PMAIP1 POPDC2 POU6F2 PPARG PPP1R14A PPP1R1B PRLHR PRODH PRR15L PRRG4 PRSS2 PSMB10 PSTPIP2 PTAFR PTBP3 PTCH1 PTGDR2 PTGES PTGS2 PTX3 PYROXD2 RAB3A RBBP8 RDH10 REEP6 RELB RHBDF2 RHCG RIPK2 RNASE6 RND1 RNF144B RNF213 S100A3 S100A9 SAA1 SAA2 SAMD9L SAMSN1 SASH3 SBNO2 SDC4 SELE SERPINB3 SERPINB4 SERPINB7 SERPINB8 SERPINB9 SFR1 SLAMF7 SLC12A7 SLC14A1 SLC19A3 SLC24A2 SLC26A4 SLC2A6 SLC30A2 SLC37A2 SLC39A14 SLC43A3 SLC5A5 SLC5A8 SLC6A14 SLC6A4 SLC7A11 SLC7A5 SLCO2A1 SLCO2B1 SLCO4A1 SLCO5A1 SMOX SNCAIP SNPH SOCS1 SOCS3 SOD2 SP110 SP140L SP6 SPC25 SPRR2A SQSTM1 SRGN STAP2 STAT1 STAT5A STEAP1 STEAP4 STK32A STX11 SYNDIG1 SYT16 TAAR1 TAMALIN TAT TCAF2 TCF21 TEK TGFB3 TGM2 TIFA TMEM130 TMEM154 TMEM163 TNC TNFAIP2 TNFAIP3 TNFAIP6 TNFRSF10B TNFRSF10C TNFRSF11B TNFRSF18 TNFRSF4 TNFRSF9 TNFSF15 TNFSF18 TNIP1 TRAF1 TRAF3IP2 TREM1 TRIM36 TSLP TYMP UBD UBE2L6 UGT2B15 UPB1 VCAM1 VNN1 VSIG4 VTCN1 WARS1 WNT16 WNT7B ZC2HC1C ZC3H12A ZFP36
Column: Table_3.xlsx-EC-6h-DEGs_induced_by_EC_at_6h
Caption: revealed alterations in gene expression levels at both 6 and 24 h (Figure 2, **Supplementary Table 3**)  Click here for additional data file

Genes (298): A4GALT ADAMTS5 ADAMTS9 ADGRG2 ADM ADORA3 AMPD3 ANO9 APOL2 APOL3 APOL6 ARAP1 ARHGEF10L ARRDC3 ARRDC4 ATF3 BAALC BATF2 BATF3 BBC3 BCL2A1 BCL3 BDKRB2 BIRC3 BPIFB1 BSPRY C11orf96 C1QTNF1 C2CD4A C2CD4B CA13 CA8 CA9 CACNG4 CASP4 CAVIN2 CBLN3 CCL11 CCL2 CCL20 CCL3 CCL4 CCL8 CCR7 CD163 CD180 CD248 CD274 CD300A CD300LB CD40 CD48 CD83 CDC42SE2 CEBPD CFAP107 CFLAR CHDH CHODL CLIC5 CNIH3 CNTNAP1 CSF1 CSF1R CSF2 CSF2RB CSF3 CX3CL1 CXCL1 CXCL2 CXCL3 CXCL5 CXCL6 CXCL8 CYP1A1 CYP1B1 DAPP1 DCLK3 DENND2B DRAM1 EBI3 EHD1 ELF3 ELFN2 EPHA4 ERAP2 EREG ETV7 EXOC3L4 FAM135B FCGR3A FEZ1 FFAR2 FGA FGB FGF1 FGL2 FLT3LG FRK FSTL3 G0S2 GADD45B GADD45G GBP1 GBP2 GBP3 GBP4 GCNT3 GFRA1 GJA3 GPR119 GPR37L1 GPSM1 HAMP HAPLN3 HAVCR2 HELZ2 HILPDA HMGCS2 HS3ST1 ICAM1 ICAM4 ICOSLG IDO1 IER3 IER5 IFIH1 IFIT3 IKBKE IL15 IL17C IL17RB IL18R1 IL1A IL1B IL1RN IL23A IL2RA IL6 IL7 IL7R INHBA IQSEC3 IRAK2 IRF1 ITGB7 JAK1 JAK3 JUNB KCNA2 KCNN2 KCNN3 KRT6B KYNU LACC1 LAMP3 LDB2 LEFTY1 LGI2 LIF LRRC10B LSP1 LYN MAB21L4 MAFF MAP3K8 MARK1 MFSD2A MIDEAS MMP1 MMP10 MS4A6A MX1 MYO1G NAMPT NCCRP1 NCOA7 NEDD4 NEURL3 NFAM1 NFKB1 NFKB2 NFKBIA NFKBIE NFKBIZ NKX3-1 NNMT NPPC NRSN1 NXPH3 OAS3 OPTN OSM OXGR1 OXTR PARP14 PCK1 PCSK9 PDE10A PELI1 PHYHIP PI3 PIM2 PIM3 PLA2G4C PLAAT4 PLCE1 PLEKHG3 PLPPR4 PLPPR5 POPDC2 PRLHR PRODH PRRG4 PRSS2 PSMB10 PSTPIP2 PTAFR PTCH1 PTGDR2 PTGES PTGS1 PTGS2 RAB3A RBBP8 RDH10 RELB RHBDF2 RHCG RIPK2 RNASE6 RND1 RNF213 SASH3 SDC4 SELE SERPINE1 SERTM1 SFR1 SGIP1 SLAMF7 SLC26A4 SLC2A6 SLC30A2 SLC37A2 SLC39A14 SLC43A2 SLC5A5 SLC6A14 SLC6A4 SLC7A11 SLCO2B1 SLCO5A1 SNPH SOCS1 SOCS3 SOD2 SP110 SP140L SPRR2A SQSTM1 STAT5A STX11 SYNDIG1 SYNDIG1L SYT16 SYTL5 TAAR1 TAMALIN TAT TGFB3 TIFA TMEM106A TMEM163 TNFAIP2 TNFAIP3 TNFRSF11B TNFRSF18 TNFRSF4 TNFRSF9 TNFSF15 TNIP1 TP53 TRAF1 TRAF3IP2 TRAFD1 TREM2 TRIM36 TSLP UBE2L6 VIPR1 VSNL1 WARS1 WDR72 WNT16 ZC2HC1C ZC3H12A ZFP36
Column: Table_3.xlsx-RG-6h-DEGs_induced_by_RG_at_6h
Caption: revealed alterations in gene expression levels at both 6 and 24 h (Figure 2, **Supplementary Table 3**)  Click here for additional data file

Genes (884): A4GALT AADAC ABAT ABCC4 ABCC6 ABHD15 ABTB2 ACADL ACKR3 ACP3 ACSF2 ACSL4 ACSL5 ACSM3 ACSS3 ACTA2 ACVR1C ADAMTS1 ADAMTS4 ADAMTS9 ADAMTSL1 ADCYAP1 ADGRE2 ADGRG2 ADGRG5 ADH1C ADM ADORA1 ADORA3 ADRA2A ADRA2C ADRB1 AGR3 AJM1 AK5 AKAP7 AKIP1 AKR1C1 AKR1C2 AKR7A3 ALDH1L1 ALDH3A2 ALDH3B1 ALDH5A1 ALKAL2 ALPK1 AMBN AMPD3 ANGEL1 ANK2 ANKRD1 ANKRD23 ANKRD36B ANO9 ANPEP ANXA9 APCDD1 APCS APOL1 APOL2 APOL6 AQP1 AQP7 AQP8 AQP9 ARAP1 ARHGAP26 ARHGAP31 ARHGEF10L ARRDC3 ARRDC4 ARX ASAP3 ASB16 ASB9 ASCL2 ASXL3 ATF3 ATP13A4 ATP1B1 B3GNT5 B4GALT1 B4GALT6 BAALC BAAT BARX2 BATF2 BATF3 BAZ1A BBC3 BCAT2 BCL2A1 BCL3 BCL6 BDH1 BDKRB1 BDKRB2 BHLHE40 BID BIRC3 BMP2 BMP4 BMP5 BOC BSPRY BTG2 C11orf96 C1QTNF1 C21orf58 C2CD4A C2CD4B C2orf72 C6 C6orf58 C8B CA13 CA4 CA5B CA8 CACNG4 CALCB CASP4 CASP5 CASR CASZ1 CCDC3 CCDC9B CCKBR CCL1 CCL11 CCL2 CCL20 CCL22 CCL28 CCL3 CCL4 CCL5 CCL7 CCL8 CCN2 CCNA1 CD180 CD248 CD274 CD40 CD48 CD5 CD6 CD83 CDC42EP5 CDC42SE2 CDCA7L CDH10 CDKL2 CDKN1A CDKN1C CEBPA CEBPB CEBPD CEMIP CFAP107 CFAP91 CFC1B CFL2 CFLAR CHCHD7 CHI3L2 CHMP4B CHODL CIROZ CLDN12 CLDN18 CLDN5 CLDN6 CLDN9 CLEC4E CLIC5 CMBL CNIH3 CNN1 CNTN3 CNTN4 CNTNAP1 COL26A1 COL7A1 COQ10A CP CPA4 CPXM1 CRH CSDC2 CSF1 CSF2 CSF2RB CSF3 CSRP2 CTSH CTSS CTSV CX3CL1 CXCL1 CXCL2 CXCL3 CXCL5 CXCL6 CXCL8 CYB561D2 CYP1A1 CYP2C9 CYP3A5 CYP7B1 CYS1 DACT2 DAPP1 DBP DCLK3 DDIT4 DEFB4A DEFB4B DENND2B DIO2 DMBT1 DNAJC12 DNTT DOCK10 DOK6 DPYSL3 DRAM1 DUOX1 DUSP2 DUSP5 DUSP6 DYRK3 EBI3 EDN3 EDNRB EFCAB12 EGR1 EGR3 EHD1 EIF4E1B ELF3 ELFN2 ELL ELL2 ENHO ENKUR ENPP1 EPAS1 EPHA3 EPHA4 EPHB6 EPOP EPPK1 EPS8L3 ERAP2 ERN1 ERO1A ERP27 ERRFI1 ETV6 ETV7 EVA1A EXOC3L4 F11 F13A1 FABP4 FAM110C FAM117A FAM124A FAM131C FAM135B FAM171A2 FAM78B FBLN5 FBXO32 FCAMR FEZ1 FFAR2 FGA FGB FGF1 FGF13 FGF19 FGF2 FGF9 FGFR3 FGFR4 FHL5 FLRT2 FLRT3 FLT3LG FNDC10 FNDC5 FOS FOSB FOXS1 FRK FRMD4A FSD1L FSTL1 FUT1 FUT6 G0S2 G6PC2 GABRA1 GABRG2 GABRP GADD45B GADD45G GAL3ST4 GALM GATA4 GATM GBP1 GBP2 GBP3 GBP4 GBP5 GCNT3 GDA GFPT2 GFRA1 GGT6 GIPC2 GJA3 GJB2 GK GLDC GLRX GNA15 GP2 GPR119 GPR142 GPR148 GPR160 GPR37L1 GPR84 GPR85 GPSM1 GRAMD1B GRAMD4 GRAP2 GSTA1 GSTA2 HAND2 HAP1 HAS1 HAS2 HAVCR1 HBEGF HCN4 HDGF HELZ2 HEPACAM2 HES1 HEXIM2 HGF HIF1A HILPDA HK2 HMGCS2 HOGA1 HPX HR HRH1 HS3ST1 HS3ST3B1 HS6ST1 HSD11B1 HSD11B2 HTR3A HUNK ICAM1 ICAM4 ICOSLG IDO1 IER3 IER5 IFIH1 IFNGR2 IGFBP3 IGFBPL1 IGSF21 IKBKE IL10RA IL11 IL15 IL17C IL17RB IL17RE IL18BP IL18R1 IL1A IL1B IL1R1 IL1RN IL22RA1 IL23A IL24 IL33 IL6 IL6ST IL7 IL7R INHBA IQGAP2 IQSEC3 IRAG1 IRAK2 IRAK3 IRF1 ISG20 ITGA11 ITGB4 ITSN2 IZUMO4 JAK1 JAK3 JAKMIP1 JAM2 JUNB KAZN KCNA2 KCNF1 KCNJ15 KCNK16 KCNK17 KCNN2 KCNN3 KCNQ3 KCNS1 KHK KIF12 KIF19 KLB KLF10 KLHL1 KLHL13 KLHL32 KMO KRT5 KRT6B KRT80 KRTAP2-3 KSR2 KY KYNU LACC1 LAMB3 LAMC2 LAMP3 LBH LBP LCP2 LDB2 LDLR LDLRAD1 LEFTY1 LFNG LGI2 LGI3 LIF LIMD2 LIPG LMO2 LONRF3 LOXL4 LPAR4 LPIN1 LRP5 LRRC10B LRRC2 LRRC20 LRRC45 LYN MAB21L4 MAFA MAFB MAFF MAP2K6 MAP3K15 MAP3K5 MAP3K8 MAP6D1 MAPK4 MAPK8 MAT1A MATN2 MCHR1 MEDAG MEP1B MESP1 MEX3A MFSD2A MID1 MIDEAS MMP1 MMP10 MMP11 MMP12 MMP16 MMP25 MMP28 MMP9 MS4A6A MT1E MT1X MT2A MUC15 MX1 MYB MYO1B NABP1 NAGS NAMPT NANOS1 NCCRP1 NCOA7 NDUFV2 NEDD4 NEURL3 NEXN NFAM1 NFE2L2 NFKB1 NFKB2 NFKBIA NFKBIB NFKBIE NFKBIZ NIM1K NIPAL4 NKX2-3 NKX3-1 NNMT NOCT NOS2 NPPC NPTX2 NR0B2 NREP NRP2 NSG2 NTHL1 NTN1 NWD1 NXPH3 NYNRIN OAF OAS3 OLFML2A OLFML2B OPN3 OPRD1 OPTN ORM1 OSBPL1A OSMR OTOGL OVGP1 OXGR1 OXTR PACSIN3 PALM3 PAPPA PAQR4 PARP14 PAX4 PCED1B PCK1 PCSK9 PDE1C PDLIM2 PDPN PDZK1 PEA15 PELI1 PELI3 PGM2L1 PHLDA2 PHYHIP PI15 PI3 PID1 PIGR PIK3AP1 PIM2 PIM3 PKHD1 PLA2G10 PLA2G4C PLAAT4 PLAU PLAUR PLCE1 PLEK2 PLEKHG3 PLOD2 PLPP3 PLPP6 PLPPR4 PLPPR5 PLSCR1 PMAIP1 PNLIPRP2 PNMA8B POPDC2 POU2F2 POU6F2 PPARG PPP1R14A PPP1R1B PPP2R2B PPP2R5B PRG4 PRLHR PROM2 PRPH2 PRR15L PRRG1 PRRG4 PRSS2 PRSS22 PSG4 PSMB10 PSME2 PSTPIP2 PTAFR PTBP3 PTF1A PTGDR2 PTGES PTGS2 PTP4A1 PTPN2 PTX3 PWWP2B PYROXD2 QPRT RAB24 RAB26 RAB3A RAB3IL1 RAC2 RARRES1 RASGRF1 RASL10B RBBP8 RBPMS RCOR2 RDH10 RDH12 REEP6 REL RELB RELT RFPL2 RFTN1 RHBDF2 RHBDL1 RHCG RHOQ RIPK2 RND1 RNF144B RNF186 RNF19B RNF24 ROBO2 RTN4RL1 RXFP3 RXRG S100A3 S100A9 SAA1 SAA2 SAMD9 SARDH SAV1 SBK1 SBNO2 SCN7A SCRT1 SCRT2 SCUBE2 SDC1 SDC4 SDCBP SDR16C5 SELE SEMA4B SEMA4G SERPINA5 SERPINB3 SERPINB4 SERPINB7 SERPINB8 SERPINB9 SERTM1 SESN3 SFR1 SFRP5 SGK1 SGMS1 SGPP2 SGSM1 SH2D3A SH2D4A SH3RF2 SHISAL2B SLC11A2 SLC14A1 SLC15A2 SLC16A3 SLC19A3 SLC22A3 SLC24A2 SLC25A34 SLC26A4 SLC28A3 SLC2A6 SLC30A1 SLC30A2 SLC38A11 SLC38A3 SLC39A14 SLC40A1 SLC43A1 SLC43A3 SLC4A4 SLC5A5 SLC5A8 SLC6A14 SLC6A19 SLC6A4 SLC7A11 SLC8A1 SLC9B2 SLCO3A1 SLCO4A1 SLCO5A1 SMAD3 SMOX SNCAIP SNPH SNTB1 SNX10 SOAT2 SOCS1 SOCS2 SOCS3 SOD2 SORBS2 SP110 SP140L SP6 SPATA6L SPC25 SPPL2A SPRR1A SPRR2A SPTSSB SPX SQOR ST6GALNAC1 STAT1 STAT5A STC1 STEAP1 STEAP4 STIM2 STK32A STK32B STMN4 STX11 SUSD6 SYNDIG1 SYNDIG1L SYNE1 SYT12 SYT16 SYT8 SYTL4 TAAR1 TAMALIN TAT TBX3 TCAF2 TCEA3 TCF21 TCF24 TDO2 TEAD4 TEF TENM4 TENT5B TENT5C TFAP4 TFPI2 TGFB2 TGFB3 TGM2 THBS1 TIFA TLL2 TMCC3 TMEM106A TMEM130 TMEM154 TMEM163 TMEM236 TMEM86B TMEM92 TMT1A TNC TNFAIP2 TNFAIP3 TNFAIP6 TNFRSF10B TNFRSF10C TNFRSF11B TNFRSF18 TNFRSF4 TNFRSF9 TNFSF15 TNFSF18 TNIP1 TOGARAM2 TOP1 TPBGL TPPP TRAF1 TRAF3IP2 TREM1 TRERF1 TRIM36 TRIM46 TRPM6 TSC22D1 TSC22D3 TSLP TSPEAR TTC39B TTLL6 TTYH1 TYMP UBD UBE2L6 UGT2B15 UNC119 UPB1 UPK1B USP18 USP43 VAV1 VCAM1 VGLL3 VIL1 VNN1 VNN2 VSIG1 VSNL1 VTCN1 WARS1 WFS1 WIPF3 WNK2 WNT5A WTAP WWC1 XDH XKR4 ZC2HC1C ZC3H12A ZC3H12C ZFAT ZFP36 ZG16B ZNF641 ZNF704 ZNF835 ZNRF1 ZPLD1
Column: Table_3.xlsx-IL1B-6h-DEGs_induced_by_IL-1B_at_6h
Caption: revealed alterations in gene expression levels at both 6 and 24 h (Figure 2, **Supplementary Table 3**)  Click here for additional data file

Genes (121): APOL2 APOL6 ARHGEF10L BCL3 BIRC3 C2CD4A C2CD4B CCL11 CCL2 CCL20 CCL3 CCL4 CCL8 CD248 CD274 CD83 CEBPD CHODL CNTNAP1 CSF1 CSF2 CSF2RB CXCL1 CXCL2 CXCL3 CXCL5 CXCL6 CXCL8 CYP1A1 DRAM1 EPHA4 ETV7 FFAR2 FGB FLT3LG GADD45B GBP1 GBP3 GCNT3 GFRA1 ICAM1 ICAM4 IDO1 IER3 IFIH1 IL15 IL17RB IL18R1 IL1A IL1B IL23A IL6 IL7 IL7R INHBA IRAK2 IRF1 JAK3 JUNB KCNA2 KYNU LACC1 LAMP3 LEFTY1 LIF LYN MAFF MFSD2A MIDEAS MMP1 MS4A6A NAMPT NCCRP1 NEDD4 NFAM1 NFKB1 NFKB2 NFKBIA NNMT NPPC NXPH3 OAS3 OXGR1 OXTR PCK1 PCSK9 PLA2G4C PLAAT4 PLCE1 POPDC2 PRSS2 PSTPIP2 PTAFR PTGS2 RELB RHBDF2 RND1 SELE SLC2A6 SLC30A2 SLC39A14 SLC5A5 SLC6A14 SLC7A11 SNPH SOCS1 SOD2 STX11 SYNDIG1 TAMALIN TGFB3 TIFA TNFAIP2 TNFAIP3 TNFRSF9 TNFSF15 TRAF1 TSLP WARS1 ZC2HC1C ZC3H12A
Column: Table_3.xlsx-DEGs_shared_by_all_groups_6h-DEGs_shared_by_all_groups_at_6h
Caption: revealed alterations in gene expression levels at both 6 and 24 h (Figure 2, **Supplementary Table 3**)  Click here for additional data file

Paper: PMC6857727 (part 1 of 2)
